Paper: PMC7825769
Source: Rummagene, which extracts columns of genes from supplementary tables. Genes are given as human symbols even where the study used another organism, and not in the table's order.

Column: pathogens-10-00043.nxml--Symbol
Caption: C3AR1, and SERPING1 were upregulated, as well as other genes which are shown in **Table A1**  Differentially expressed genesUpregulated genesENSECAG00000034754DDX60MX2APOBEC3Z1BENSECAG00000032492CXCL9NRGNTNFSF15ENSECAG00000004433ENSECAG00000015137CXCL11C3AR1CXCL10ENSECAG00000001555ENSECAG00000032756SAMD9LMX1BCL2L14GBP1ACOD1IFIT3C1RALPK1ENSECAG00000028889IFI44ENSECAG00000033029HSD11B1OAS1SERPING1ENSECAG00000031838CCL8OASLMYO1DIFIH1ENSECAG00000035315OAS3MPZIFI6IRF7ENSECAG00000012132ENSECAG00000032818RF01955ENSECAG00000017970TGM2TRIM22OAS2IFIT5SLC1A3Downregulated genesFAM71AFN1DEFB1
Genes (36): ACOD1, ALPK1, BCL2L14, C1R, C3AR1, CCL8, CXCL10, CXCL11, CXCL9, DDX60, DEFB1, FN1, GARIN4, GBP1, HSD11B1, IFI44, IFI6, IFIH1, IFIT3, IFIT5, IRF7, MPZ, MX1, MX2, MYO1D, NRGN, OAS1, OAS2, OAS3, OASL, SAMD9L, SERPING1, SLC1A3, TGM2, TNFSF15, TRIM22
